Paper: PMC4770527
Gene lists read by software from the paper's tables and supplementary files (Rummagene). Names were converted to human gene symbols, whatever the organism studied; row order is not kept.

Column: 13058_2016_685_MOESM1_ESM.xlsx-2108_CpGs-Unnamed_4
Genes (582): ABCB1 ABO ACADL ACCSL ACKR1 ACTA1 ACTN2 ADAMTS16 ADARB2 ADCYAP1R1 ADGRB1 ADGRD1 ADHFE1 AEBP1 AHSG AKNA ALK ALOX5 ALX1 ANK2 ANKRD11 ANKRD45 ANO2 APBB1IP APCS APOB ARFGEF1 ARHGAP31 ARID5A ARL5C ATCAY ATP10A ATP10B B2M BARHL1 BCAT1 BDNF BHLHE23 BMP2 BRINP3 BSX BTNL2 C10orf90 C14orf39 C1orf159 C1orf21 C6orf118 CABP7 CACNA1E CACNG3 CAMTA1 CARTPT CBLN4 CBX7 CCDC181 CCDC3 CCND2 CD19 CD1B CD1C CD1D CD38 CD70 CDH12 CDH13 CDH26 CDH4 CDH6 CDK2AP1 CDX2 CEACAM8 CELF2 CELSR1 CENPV CFAP46 CGAS CHL1 CHRM3 CHRNA7 CHST12 CILP2 CLCN1 CLDN17 CLEC14A CLEC16A CLIP4 CLVS2 CNNM4 CNTNAP5 COL14A1 COL21A1 COL22A1 COL23A1 COL26A1 COL5A1 COL9A2 COX6B2 CPEB1 CPXM1 CR1L CRCT1 CREB5 CRHR2 CRIP3 CRP CRTAM CRYM CTTNBP2 CXCL1 CXCL2 CYBA CYP11B2 CYP1A1 DAW1 DBX1 DCC DDIT4L DEFA4 DEFB115 DEFB135 DEMA1 DIP2C DKK2 DLEU7 DLGAP2 DLK1 DMRT1 DMRTA2 DNAH17 DNAJB6 DNAJC6 DOCK5 DOK5 DPYSL3 DRD4 DYNLT5 EBF1 EBF3 EGFLAM EHD2 ELAVL4 ELFN1 ENPP1 ENPP6 EOMES EPHB6 EPO F13A1 FABP5 FAM107B FAM135B FAM171A1 FAM43B FAM78B FAT1 FAT3 FAT4 FBN2 FBXO2 FBXO39 FCER1A FCRL3 FCRL4 FCRLB FERD3L FGF2 FGF6 FILIP1 FLG FLRT2 FMN2 FOXF2 FOXG1 FRMD4A FRZB GABRD GALNT17 GALNT9 GALR1 GBX2 GCM2 GCSAML GDA GDF6 GLI2 GLIPR1L1 GLT1D1 GMDS GNA12 GNG11 GPR153 GPR158 GPR50 GPRC5B GPX6 GREM2 GRID2 GRIN2B GSC2 GSTP1 GUCY2D H2BC3 H3C11 H3C3 H4C13 H4C16 H4C6 HECW1 HLA-DQA2 HLA-DRA HMCN1 HMSD HOXA13 HOXA7 HOXA9 HOXB13 HOXB4 HOXC8 HOXD10 HOXD12 HOXD9 HPCA HS3ST2 HS3ST4 HTR1B HYCC1 ICOSLG ID4 IER5 IFNGR2 IFT140 IHH IKZF1 IL18RAP IRF4 ITGA4 ITIH2 ITIH3 ITK IVL IZUMO2 JAKMIP3 KANK4 KCNC3 KCNE3 KCNH8 KCNIP1 KCNJ12 KCNJ2 KCNK9 KCNT1 KCNT2 KHDRBS2 KIAA1217 KIAA1549L KIF26B KIF2B KLHL29 KNDC1 KRT6A KRTAP7-1 KSR1 LAMA1 LAMC3 LBX1 LCE2B LCE2D LCE3D LCE6A LDHB LHFPL6 LHX4 LHX8 LHX9 LIN28B LMF1 LPA LRFN5 LRP5 LRRC30 LRRC34 LRRC55 LRRIQ4 LSAMP LY9 LYPD5 LYSMD4 MAB21L3 MAGI2 MAS1L MAST1 MDGA1 MEF2C MEI1 MEIOC METTL24 MGMT MLLT1 MMP14 MORN1 MPP2 MPZ MTA2 MYBPHL MYO3A MYOM2 MYT1 MYT1L NALCN NAP1L4 NAV1 NCAPG2 NEFH NETO1 NEUROD1 NGF NHLRC4 NID1 NID2 NKAIN1 NKX2-1 NKX2-4 NKX6-1 NKX6-2 NLRP4 NMBR NMNAT2 NOTCH4 NPBWR1 NPBWR2 NPTX2 NR2E1 NRG1 NRM NRN1 NTF3 NTMT2 NTNG2 NUDT10 NXN NXPH1 OBSL1 OCA2 OLFM3 ONECUT2 OPN3 OR10A6 OR10H3 OR10K2 OR10T2 OR11A1 OR11G2 OR12D2 OR14J1 OR2B3 OR2G6 OR2M4 OR2M5 OR2M7 OR2T11 OR4A16 OR4D2 OR4F15 OR4F6 OR5AN1 OR6K2 OR6K3 OR6K6 OR7A5 ORMDL3 OTX2 OXR1 PAGE1 PAX1 PAX9 PCDHB11 PCDHB15 PCDHB3 PCDHB4 PCDHB6 PCDHB7 PCSK1 PCSK5 PDGFRA PDX1 PGAP4 PGBD5 PGLYRP3 PHACTR1 PHACTR3 PHOX2A PIEZO2 PKNOX2 PLCXD3 PLD5 PLEKHF2 PLEKHG1 PLPP4 PLXNC1 POU3F3 POU4F1 POU4F2 PPDPFL PPFIA3 PRB2 PRDM14 PRDM6 PRDM8 PRKAG2 PRKCA PRKCQ PRKD1 PROC PROKR2 PTDSS2 QRFPR RAB37 RAD54B RASSF2 RAX RBFOX3 RECK REM1 RESP18 RETNLB RFTN1 RFX4 RGS14 RGS7 RIMBP2 RIMS2 RIMS4 RNF220 ROBO3 RPA2 RPL23 RSPO2 RUNX3 RYR2 RYR3 SALL1 SBF2 SCAND3 SCGN SCRT2 SCT SCTR SDK1 SDK2 SEPHS2 SERPINB13 SEZ6L SFRP1 SFRP2 SHANK1 SHH SHISA3 SIAH2 SIPA1L3 SIRPD SLC16A12 SLC17A9 SLC20A2 SLC2A14 SLC32A1 SLC35A3 SLC35F3 SLC44A2 SLC6A2 SLC6A3 SLC7A14 SLC7A4 SLC9A3 SLIT2 SLITRK3 SNTG1 SNTG2 SNX10 SORCS2 SPATS1 SPIDR SPOCK1 SPRR2A SPRR2D SPRR2G SPTA1 SPTBN4 SRRM4 SST ST8SIA3 ST8SIA5 STAM STAT5A STMN2 STMN3 STOX2 SUB1 SYCP2 SYNDIG1L SYNPR SYT6 SYT7 TAFA1 TBX15 TBX18 TBX21 TBXT TCERG1L TCF15 TCHH TENM2 TENM4 TF TFAP2D TFF1 TFF3 TIGIT TMEM132C TMEM132D TMEM145 TMEM151A TMEM163 TMEM207 TMEM26 TMEM268 TNFRSF10D TNFRSF8 TOX TRABD TRABD2A TRH TRHR TRIM58 TRIM68 TRPS1 TRPV3 TSHZ2 TSHZ3 TTC28 TWIST1 TXNRD1 UNC13A UNC5D UNKL VENTX VIPR2 VIT VSTM2A VSTM2B VSX2 VWA5B1 VWC2 WDR64 WIF1 WSCD1 XKR4 XKR6 YWHAG ZFP2 ZFP42 ZFP64 ZFPM2 ZIK1 ZNF280B ZNF283 ZNF300 ZNF385B ZNF454 ZNF471 ZNF560 ZNF572 ZNF578 ZNF625 ZNF671 ZNF677 ZNF831 ZNF835 ZNF853 ZNF880 ZNF98 ZSCAN1 ZSWIM2
